Paper: PMC4535396
Source: Rummagene, which extracts columns of genes from supplementary tables. Genes are given as human symbols even where the study used another organism, and not in the table's order.

Column: 12870_2015_566_MOESM9_ESM.xlsx-heritability-RIL_ID
Genes (17): C2, C9, CD2, CD1A, C5, PLAC8, C12orf57, C4A, SLC25A5, CD6, ANKRD11, C3, C6, C7, CD4, CD27, SUPT20H
